Gene lists read by software from the paper's tables and supplementary files (Rummagene). Names were converted to human gene symbols, whatever the organism studied; row order is not kept.

Genes (14): IL6 TNFAIP3 F2RL1 CXCL6 PLAU CASP12 MMP1 REEP1 TLR3 C3 SLC5A1 ADAMTSL1 RNASEL NTRK3
Column: 41420_2026_3271_MOESM2_ESM.docx-5-Gene_symbol

Paper: PMC13720042
